Source: Rummagene, which extracts columns of genes from supplementary tables. Genes are given as human symbols even where the study used another organism, and not in the table's order.

Genes (2293): AARS1, AASDHPPT, ABCC1, ABCE1, ABHD14B, ABHD17A, ABI1, ABI3, ABLIM1, ABRACL, ABTB1, ACAA2, ACADVL, ACAP1, ACBD6, ACD, ACP5, ACSF3, ACSS1, ACTB, ACTG1, ACTN4, ACTR2, ACTR3, ADAM10, ADAM19, ADAM8, ADAR, ADD3, ADGRE1, ADGRE5, ADGRG1, ADI1, ADNP, ADRM1, ADSL, ADTRP, AEN, AFAP1, AFDN, AFF1, AGFG1, AGFG2, AGO2, AGO4, AGPAT5, AHCTF1, AHI1, AHNAK, AHR, AHSA1, AIP, AK3, AKAP13, AKAP17A, AKIP1, AKIRIN2, AKNA, AKR1A1, AKR1B1, ALDOA, ALDOC, ALKBH6, ALKBH7, ALOX5AP, ALYREF, ANAPC11, ANAPC16, ANK3, ANKRD10, ANKRD11, ANKRD12, ANKRD13A, ANKRD13D, ANKRD28, ANKRD36B, ANKRD44, ANKRD52, ANO6, ANP32B, ANTKMT, ANTXR2, ANXA1, ANXA11, ANXA2, ANXA5, ANXA6, AP1G1, AP1S1, AP2M1, AP2S1, APAF1, APBA3, APLP2, APMAP, APOBEC3C, APOBEC3G, APOL6, APP, APRT, AQP3, ARAP2, ARCN1, ARF1, ARF6, ARFGEF1, ARGLU1, ARHGAP15, ARHGAP18, ARHGAP25, ARHGAP30, ARHGAP35, ARHGAP45, ARHGAP9, ARHGDIA, ARHGDIB, ARHGEF1, ARHGEF12, ARHGEF3, ARID1B, ARID4B, ARID5A, ARID5B, ARIH1, ARL3, ARL4C, ARL6IP1, ARL6IP5, ARLN, ARMH1, ARPC1B, ARPC2, ARPC4, ARPC5, ARPC5L, ARPP19, ARRB2, ARRDC2, ASAH1, ASB2, ASH1L, ASXL1, ASXL2, ATF4, ATF7IP, ATG5, ATIC, ATM, ATOX1, ATP11B, ATP13A1, ATP13A3, ATP1A1, ATP1B1, ATP1B3, ATP2B1, ATP2B4, ATP5F1B, ATP5F1E, ATP5IF1, ATP5MC1, ATP5MC2, ATP5MC3, ATP5MK, ATP5PB, ATP6V0C, ATP6V0D1, ATP6V0E2, ATP6V1G1, ATP8A1, ATRX, ATXN1, ATXN7L1, AUH, AUTS2, AZIN1, B2M, B3GNT2, BABAM2, BACC1, BACH1, BAD, BANF1, BATF, BATF3, BAX, BBC3, BCAP31, BCAS2, BCCIP, BCL11B, BCL2, BCL2L11, BCL3, BCL9L, BCLAF1, BCOR, BEX3, BHLHE40, BICD1, BIRC2, BIRC3, BIRC6, BLOC1S1, BLOC1S2, BLOC1S6, BMI1, BMPR2, BNIP3L, BOD1L1, BOLA3, BOP1, BPTF, BRI3, BRWD1, BSG, BST2, BTF3, BTG1, BTG2, BTG3, BTLA, BUB3, BYSL, BZW1, BZW2, C11orf58, C12orf57, C12orf75, C14orf119, C15orf61, C1QBP, C1orf162, C6orf89, CAB39, CACYBP, CADM1, CALHM2, CALM1, CALM2, CALM3, CALR, CAMK1, CAMK4, CANX, CAP1, CAPG, CAPN2, CAPRIN1, CAPZB, CARD11, CARD16, CARD19, CARHSP1, CARS1, CASK, CASP1, CASP3, CBFB, CBL, CBLB, CCDC124, CCDC167, CCDC32, CCDC50, CCDC71L, CCDC85B, CCDC86, CCDC88C, CCL3, CCL4, CCL4L2, CCL5, CCM2, CCND2, CCND3, CCNDBP1, CCNG2, CCNI, CCNL2, CCR4, CCR5, CCR6, CCR7, CCR8, CCSER2, CCT2, CCT3, CCT4, CCT5, CCT6A, CCT7, CCT8, CD151, CD2, CD200, CD200R1, CD226, CD247, CD27, CD28, CD37, CD3D, CD3E, CD3G, CD4, CD40LG, CD44, CD46, CD47, CD48, CD5, CD52, CD53, CD55, CD59, CD6, CD63, CD69, CD7, CD70, CD74, CD79B, CD81, CD82, CD83, CD84, CD96, CD99, CDC25B, CDC37, CDC42, CDC42EP3, CDC42SE2, CDC50A, CDK12, CDK17, CDK2AP1, CDK2AP2, CDK6, CDK8, CDKN1A, CDKN1B, CDR2, CEACAM1, CEBPB, CEBPD, CEBPZ, CELF2, CENPX, CEP350, CEP85L, CFAP36, CFL1, CFLAR, CGAS, CHCHD2, CHD1, CHD2, CHD3, CHD4, CHD7, CHD8, CHIC2, CHKB, CHMP5, CHST11, CHST12, CHST7, CIAO2B, CIITA, CIRBP, CISD2, CISD3, CISH, CITED2, CITED4, CKLF, CLDND1, CLEC2B, CLEC2D, CLIC1, CLIC3, CLIP1, CLNS1A, CLSTN3, CLTA, CLTB, CLTC, CLU, CMC1, CMTM3, CMTM6, CMTM7, CMTM8, CNBP, CNIH1, CNN2, CNOT1, CNOT6L, CNPPD1, CNST, COA4, COMMD3, COMMD4, COMMD8, COMT, COQ8A, CORO1A, CORO1B, CORO7, COTL1, COX17, COX20, COX4I1, COX5A, COX5B, COX6A1, COX7A2, COX7A2L, COX7B, COX8A, COXFA4, CPM, CPNE7, CPPED1, CPT1A, CREB3L2, CREBBP, CREBRF, CRELD2, CREM, CRIP1, CRTAP, CRTC3, CRY1, CSF1, CSGALNACT1, CSK, CSNK1A1, CSNK1G2, CSNK1G3, CSNK2B, CST7, CTCF, CTDSP1, CTDSPL2, CTLA4, CTNNB1, CTSA, CTSB, CTSC, CTSD, CTSH, CTSL, CTSZ, CUL9, CUTA, CXCL13, CXCR3, CXCR4, CXCR6, CYB5A, CYBA, CYBC1, CYCS, CYLD, CYP20A1, CYP7B1, CYSLTR1, CYSTM1, CYTH1, CYTIP, DAD1, DAPK2, DAZAP1, DBI, DBNDD2, DCAF8, DCP1B, DCPS, DCTPP1, DCXR, DDB2, DDHD1, DDI2, DDIT4, DDX17, DDX21, DDX24, DDX39A, DDX3X, DDX3Y, DDX5, DDX6, DEAF1, DECR1, DEGS1, DEK, DENND11, DENND2D, DERL1, DESI1, DGKA, DGKE, DGKH, DGKZ, DGLUCY, DHRS3, DHRS7, DIAPH1, DICER1, DKC1, DNAJA1, DNAJA2, DNAJB11, DNAJB2, DNAJC1, DNM2, DNPH1, DNTTIP2, DOCK10, DOCK11, DOCK2, DOCK8, DOK2, DPH3, DPP4, DPP7, DPYD, DR1, DRAP1, DSE, DSTN, DTX3L, DUSP1, DUSP16, DUSP2, DUSP4, DUSP5, DUSP6, DYNC1H1, DYNLL1, DYNLT1, DYNLT3, DYRK1A, DYRK2, E2F3, E2F4, EBI3, EBNA1BP2, EBP, ECH1, ECI1, EDF1, EEF1A1, EEF1B2, EEF1D, EEF1E1, EEF1G, EEF2, EEIG1, EFHD2, EHBP1L1, EHMT1, EID1, EIF1, EIF1AX, EIF1AY, EIF1B, EIF2AK1, EIF2S1, EIF2S2, EIF2S3, EIF3A, EIF3E, EIF3F, EIF3G, EIF3H, EIF3I, EIF3K, EIF3L, EIF4A1, EIF4B, EIF4E3, EIF4EBP1, EIF4G1, EIF4G2, EIF4G3, EIF5, EIF5A, EIF5B, EIF6, ELF1, ELF2, ELK3, ELMO1, ELOB, ELOC, ELOVL5, EMB, EMD, EML2, EML4, EMP3, ENO1, ENSA, ENTPD1, EOMES, EP300, EPB41, EPRS1, EPS15, EPSTI1, ERBIN, ERH, ERI1, ERN1, ERP29, ESYT1, ETFB, ETNK1, ETS1, ETV6, ETV7, EVA1B, EVI2A, EVI2B, EVL, EWSR1, EZR, F2R, F5, FAAH2, FABP5, FAM107B, FAM110A, FAM117A, FAM168B, FAM184A, FAM53B, FARS2, FAS, FAU, FBH1, FBL, FBLN7, FBXO32, FBXO34, FBXO45, FCMR, FCRL3, FDFT1, FERMT3, FHIP2A, FHL3, FKBP11, FKBP1A, FKBP4, FKBP5, FKBP8, FLNA, FLNB, FLOT1, FLOT2, FLT3LG, FMNL1, FMNL3, FNBP1, FNBP4, FNDC3A, FOS, FOXN3, FOXO1, FOXP1, FOXP3, FRG1, FRYL, FTH1, FTL, FURIN, FUS, FUT8, FXYD5, FYB1, FYN, G3BP1, G3BP2, G6PD, GABARAP, GABARAPL1, GABARAPL2, GABPB1, GADD45A, GADD45B, GADD45G, GADD45GIP1, GALC, GALM, GALNT1, GAPDH, GART, GATA3, GBP1, GBP2, GBP4, GBP5, GCA, GCC2, GCHFR, GCLM, GGA2, GIMAP1, GIMAP2, GIMAP4, GIMAP5, GIMAP6, GIMAP7, GINM1, GK, GLB1, GLCCI1, GLG1, GLIPR1, GLIPR2, GLO1, GLRX, GLRX3, GLS, GLUD1, GLUL, GMCL1, GMFG, GNA12, GNA13, GNA15, GNAI2, GNB2, GNG10, GNG2, GNG4, GNG8, GNLY, GNPAT, GNPDA1, GNPTAB, GOLGA3, GOLGA4, GOLGA7, GOLGA8B, GOLGB1, GOLPH3, GPATCH4, GPBP1, GPHN, GPI, GPR171, GPR174, GPR183, GPR25, GPR68, GPRIN3, GPSM3, GPX4, GRAMD1A, GRAMD1B, GRAP2, GRB2, GRINA, GRK2, GRN, GRPEL1, GRSF1, GSK3B, GSPT1, GSTK1, GSTP1, GTF3A, GTF3C6, GTPBP4, GTPBP8, GYG1, GYPC, GZMA, GZMB, GZMH, GZMK, GZMM, H1-10, H2AZ1, H3-3A, H3-3B, H4C3, HADHB, HAPLN3, HAVCR2, HAX1, HCST, HDAC3, HDAC5, HDAC7, HDAC9, HDDC2, HDGFL3, HDIP1, HDLBP, HEBP2, HECTD4, HERC1, HERC5, HIC1, HIF1A, HIPK1, HIPK2, HIVEP1, HIVEP2, HK1, HLA-A, HLA-B, HLA-C, HLA-DMA, HLA-DPA1, HLA-DPB1, HLA-DQA1, HLA-DQB1, HLA-DRA, HLA-DRB1, HLA-DRB5, HLA-E, HLA-F, HMGA1, HMGB1, HMGN3, HMOX1, HNRNPA1, HNRNPA3, HNRNPAB, HNRNPH1, HNRNPH3, HNRNPL, HNRNPLL, HNRNPU, HNRNPUL1, HNRNPUL2, HOPX, HP1BP3, HPRT1, HRAS, HS3ST3B1, HSDL2, HSP90AA1, HSP90AB1, HSP90B1, HSPA1A, HSPA1B, HSPA5, HSPA8, HSPA9, HSPB1, HSPD1, HSPE1, HSPH1, HTATIP2, HTRA2, HUWE1, HYCC1, IARS1, ICA1, ICAM1, ICAM2, ICAM3, ICOS, ID2, IDH2, IER2, IER5, IFFO2, IFI16, IFI27L2, IFI35, IFI6, IFIH1, IFITM1, IFITM2, IFNAR2, IFNG, IFNGR2, IFRD2, IFT25, IGBP1, IGF2R, IGFBP4, IGFLR1, IK, IKBKB, IKBKE, IKZF1, IKZF2, IKZF3, IKZF4, IL10RA, IL12RB2, IL18R1, IL1R1, IL1R2, IL21R, IL2RA, IL2RB, IL2RG, IL32, IL4I1, IL4R, IL6R, IL6ST, IL7R, IL9R, ILF2, ILK, IMMT, IMP3, IMP4, IMPDH2, INPP1, INPP4B, INPP5D, INPP5F, INPP5K, IPO5, IQGAP1, IRAK1, IRF1, IRF2, IRF2BP2, IRF4, IRF5, IRF7, IRF9, ISCU, ISG15, ISG20, ITFG1, ITGA1, ITGA4, ITGA5, ITGAE, ITGAL, ITGB1, ITGB2, ITGB7, ITK, ITM2A, ITM2B, ITM2C, ITPA, ITPR1, IVNS1ABP, IZUMO4, JAK1, JAK3, JAML, JARID2, JAZF1, JMJD1C, JMY, JOSD1, JPT1, JUN, JUNB, KANSL1, KARS1, KAT2B, KAT6A, KAT6B, KCNA3, KDELR2, KDM2A, KDM3B, KDM5A, KDM5B, KDM7A, KDSR, KIAA0040, KIAA0319L, KIF21B, KIF2A, KIF5B, KLC1, KLF12, KLF13, KLF2, KLF3, KLF6, KLHL2, KLHL24, KLRB1, KLRG1, KMT2A, KMT2E, KPNA1, KPNA4, KPNB1, KRAS, KRTCAP2, KTN1, LACTB, LAG3, LAMP2, LAMTOR1, LAP3, LAPTM4A, LAPTM4B, LAPTM5, LARP1, LARP4, LARS1, LAT, LAX1, LAYN, LBH, LBR, LCK, LCOR, LCP1, LCP2, LDHA, LDHB, LDLRAD4, LDLRAP1, LEF1, LEPROT, LEPROTL1, LFNG, LGALS1, LGALS3, LGALS3BP, LGALS8, LGALS9, LGMN, LIMA1, LIMD1, LIMD2, LIME1, LIMS1, LMAN1, LMBRD1, LMNA, LMO4, LNPEP, LONP2, LPIN2, LPXN, LRBA, LRCH3, LRP10, LRRC58, LRRC59, LRRC8D, LRRFIP2, LSM2, LSM7, LSP1, LSR, LTA, LTA4H, LTB, LTBP3, LY6E, LY75, LY96, LYAR, LYPLA1, LYRM4, LYSMD2, LYST, MACF1, MACROH2A1, MAD1L1, MAF, MAF1, MAGEH1, MAL, MALT1, MAML2, MAN1A1, MAN1A2, MAN2A1, MAN2B1, MAN2B2, MAN2C1, MANF, MAP1LC3A, MAP1LC3B, MAP2K2, MAP3K1, MAP3K14, MAP3K2, MAP3K5, MAP4, MAP4K1, MAP4K4, MAPK1, MAPK13, MAPKAPK3, MAPRE1, MAPRE2, MARCKSL1, MAST4, MAT2A, MAT2B, MATR3, MAVS, MBD2, MBNL1, MBNL2, MBP, MCL1, MCM5, MCM6, MCRIP1, MCUB, MDFIC, MDM2, MED10, MED13, MED23, MEGF9, MEOX1, METRNL, METTL17, METTL8, METTL9, MFHAS1, MGA, MGAT1, MGAT4A, MGAT4B, MGME1, MGST3, MIA3, MIB1, MICAL1, MICAL2, MICOS10, MICOS13, MIDEAS, MIEN1, MIER1, MIF, MIIP, MIS18BP1, MKNK2, MKRN1, MLEC, MMP24OS, MOB3A, MORC3, MORF4L1, MPRIP, MPST, MRPL12, MRPL20, MRPL24, MRPL3, MRPL33, MRPL4, MRPL49, MRPL52, MRTO4, MSC, MSI2, MSL2, MSL3, MSN, MT-ATP6, MT-ATP8, MT-CO1, MT-CO2, MT-CO3, MT-CYB, MT-ND1, MT-ND4, MT-ND4L, MT-ND5, MT2A, MTCH1, MTCL3, MTHFD1L, MTHFD2, MVP, MX1, MXD4, MXI1, MXRA7, MYADM, MYBBP1A, MYC, MYCBP2, MYDGF, MYH9, MYL12A, MYL12B, MYL6, MYL6B, MYO1F, MYO1G, MYO5A, MYO9B, MZT2B, N4BP2L2, NAA15, NAA20, NAA38, NAA50, NAB1, NACA, NAGK, NAMPT, NANS, NAP1L1, NAP1L4, NAPG, NARF, NARS1, NBL1, NBR1, NCBP3, NCDN, NCF1, NCF4, NCK2, NCOA1, NCOA3, NCOA6, NCOA7, NCOR1, NDFIP1, NDFIP2, NDRG1, NDUFA13, NDUFA6, NDUFA7, NDUFA8, NDUFAB1, NDUFAF3, NDUFAF4, NDUFAF8, NDUFB1, NDUFB10, NDUFB11, NDUFB2, NDUFB4, NDUFB7, NDUFB8, NDUFC1, NDUFC2, NDUFS7, NDUFS8, NDUFV1, NDUFV2, NECAP2, NEDD9, NEK7, NELL2, NETO2, NFAT5, NFATC2, NFATC3, NFE2L3, NFIL3, NFKB1, NFKB2, NFKBIA, NFKBIZ, NHERF1, NHP2, NIBAN1, NIBAN2, NIFK, NIN, NINJ1, NIP7, NIPBL, NKG7, NLRC3, NMB, NME1, NME2, NME3, NOL7, NOLC1, NOP10, NOP14, NOP16, NOP2, NOP53, NOP56, NOP58, NOTCH1, NOTCH2, NPAT, NPC1, NPC2, NPDC1, NPEPPS, NPM1, NPTN, NQO1, NR1D2, NR3C1, NRIP1, NSA2, NSD1, NSD3, NSF, NT5C, NUB1, NUCB1, NUCB2, NUCLEOLIN, NUDT16L1, NUDT21, NUFIP2, NUMA1, NUP50, NUTF2, OAS1, OASL, OAZ1, OCIAD2, ODC1, ODF2L, OGA, OGDH, OPTN, ORMDL3, OSTC, OSTF1, OTUD4, OTUD5, OXNAD1, P2RX5, P2RY10, P2RY8, P4HB, PA2G4, PABPC1, PAG1, PAICS, PAIP2, PAK2, PALM2AKAP2, PAM, PARK7, PARP12, PARP14, PARP8, PARP9, PARVB, PARVG, PASK, PAXX, PBXIP1, PCBP2, PCED1B, PCK2, PCM1, PCNP, PCNX2, PDCD1, PDCD4, PDCD5, PDE3B, PDE4B, PDE4D, PDE4DIP, PDIA3, PDIA4, PDIA6, PDS5A, PDS5B, PDXDC1, PEA15, PEF1, PELI1, PERP, PEX19, PFDN2, PFDN5, PFKFB3, PFKP, PFN1, PGAM1, PGK1, PGM2L1, PGRMC1, PHACTR2, PHB1, PHC3, PHF1, PHF3, PHKB, PHLDA1, PHTF2, PHYKPL, PICALM, PIK3CD, PIK3IP1, PIK3R1, PIK3R5, PIM1, PIM2, PIM3, PIN1, PITPNC1, PITRM1, PKM, PLAAT3, PLAAT4, PLCL1, PLCL2, PLEC, PLEK, PLEKHF1, PLEKHO1, PLIN2, PLK3, PLP2, PMAIP1, PMEPA1, PMF1, PMM1, PNISR, PNO1, PNP, PNPLA2, PNRC1, POC1B, POLD2, POLR2A, POLR2K, POLR2L, POMP, POU2F2, PPA1, PPIA, PPIB, PPIF, PPM1G, PPM1K, PPM1M, PPP1CA, PPP1CB, PPP1CC, PPP1R12A, PPP1R14B, PPP1R15A, PPP1R15B, PPP1R16B, PPP1R18, PPP1R2, PPP1R3F, PPP2CA, PPP2R5C, PPP4R3A, PPP6R3, PPRC1, PRDM1, PRDM2, PRDX1, PRDX2, PRDX3, PRDX4, PRDX5, PRELID1, PREX1, PRF1, PRKCB, PRKCH, PRKD3, PRKDC, PRKX, PRMT1, PRMT2, PRNP, PRPF8, PRR14L, PRR5L, PRRC2B, PRRC2C, PSAP, PSAT1, PSD4, PSIP1, PSMA1, PSMA2, PSMA3, PSMA4, PSMA5, PSMA6, PSMA7, PSMB1, PSMB10, PSMB2, PSMB3, PSMB6, PSMB7, PSMB8, PSMB9, PSMC3, PSMC4, PSMC5, PSMD1, PSMD11, PSMD13, PSMD14, PSMD2, PSMD3, PSMD6, PSME2, PSMF1, PSTPIP1, PTDSS1, PTEN, PTGER2, PTGER4, PTMS, PTOV1, PTPN1, PTPN13, PTPN2, PTPN22, PTPN7, PTPRC, PTPRCAP, PTPRJ, PTRHD1, PTTG1, PUM1, PUM3, PWP1, PYCARD, PYHIN1, QSOX1, QTMAN, R3HDM4, RAB11FIP1, RAB1B, RAB27A, RAB33A, RAB5A, RABAC1, RABGAP1L, RAC1, RAC2, RACK1, RAD21, RALA, RALB, RALGAPA1, RALGDS, RAN, RANBP1, RANBP2, RANBP3, RANBP9, RANGAP1, RAP1A, RAP1B, RAPGEF6, RASA3, RASAL3, RASGRP1, RASGRP2, RASSF1, RASSF5, RB1CC1, RBM17, RBM3, RBM38, RBM39, RBM8A, RBMS1, RBMX, RBPJ, RBX1, RCAN3, RCN2, RDH10, REEP5, RELA, RELB, RESF1, REX1BD, REXO2, RFLNB, RFTN1, RGCC, RGS1, RGS10, RGS16, RHBDD2, RHNO1, RHOA, RHOB, RHOC, RHOG, RICTOR, RIF1, RILPL2, RIN3, RIPOR2, RNASEK, RNASET2, RNF114, RNF144A, RNF145, RNF149, RNF166, RNF167, RNF168, RNF181, RNF19A, RNF213, RNH1, RNPEPL1, RNPS1, ROCK1, ROMO1, RORA, RPA1, RPL10, RPL10A, RPL11, RPL12, RPL13, RPL13A, RPL14, RPL15, RPL17, RPL18, RPL18A, RPL19, RPL21, RPL22, RPL23, RPL23A, RPL24, RPL26, RPL27, RPL27A, RPL28, RPL29, RPL3, RPL30, RPL31, RPL32, RPL34, RPL35, RPL35A, RPL36, RPL36A, RPL37, RPL37A, RPL38, RPL39, RPL4, RPL41, RPL5, RPL6, RPL7, RPL7A, RPL8, RPL9, RPLP0, RPLP1, RPLP2, RPN1, RPS10, RPS11, RPS12, RPS13, RPS14, RPS15, RPS15A, RPS16, RPS17, RPS18, RPS19, RPS19BP1, RPS2, RPS20, RPS21, RPS23, RPS24, RPS25, RPS26, RPS27, RPS27A, RPS27L, RPS28, RPS29, RPS3, RPS3A, RPS4X, RPS4Y1, RPS5, RPS6, RPS6KA1, RPS6KA3, RPS7, RPS8, RPS9, RPSA, RRBP1, RRP15, RRP7A, RRS1, RSF1, RSL1D1, RSL24D1, RSRP1, RTCB, RTKN2, RTL8C, RTN4, RUNX1, RUNX2, RUNX3, RYBP, RYK, RYR1, S100A10, S100A11, S100A4, S100A6, S1PR1, S1PR4, SAFB, SAMD9, SAMD9L, SAMHD1, SAMSN1, SARAF, SARDH, SASH3, SAT1, SATB1, SBDS, SBNO2, SCAF11, SCAF8, SCAMP2, SCAND1, SCML4, SDF2L1, SDF4, SDHA, SDHD, SEC11A, SEC11C, SEC14L1, SEC61B, SEC61G, SEC62, SECISBP2L, SEL1L, SELENOH, SELENOM, SELENOS, SELENOT, SELENOW, SELL, SELPLG, SEM1, SEMA4D, SEPTIN1, SEPTIN11, SEPTIN6, SEPTIN7, SEPTIN9, SERBP1, SERF2, SERINC1, SERP1, SERPINB6, SERPINB9, SERTAD2, SESN3, SETD1B, SETD2, SETX, SF1, SF3B1, SF3B4, SFMBT2, SFPQ, SFT2D1, SFXN1, SGK1, SGPP1, SGSH, SH2D1A, SH2D2A, SH3BGRL, SH3BGRL3, SH3BP1, SHMT2, SIAH2, SIGIRR, SIK3, SIN3A, SIPA1, SIRAL2, SIRPG, SIT1, SKA2, SKAP1, SKIL, SKP1, SLA, SLA2, SLAMF1, SLAMF6, SLC12A6, SLC16A1, SLC16A3, SLC1A4, SLC1A5, SLC20A1, SLC25A3, SLC25A38, SLC25A46, SLC25A5, SLC25A6, SLC2A1, SLC2A4RG, SLC2A8, SLC30A7, SLC35F3, SLC37A3, SLC38A1, SLC38A2, SLC39A1, SLC3A2, SLC44A2, SLC4A7, SLC50A1, SLC5A3, SLC66A3, SLC6A6, SLC75A1, SLC7A1, SLC7A5, SLC9A9, SLF1, SLFN5, SLIRP, SMAD3, SMAD7, SMAP2, SMARCA2, SMC3, SMCHD1, SMCO4, SMDT1, SMG1, SMIM3, SMS, SNAP23, SNAP47, SNAPIN, SNRNP200, SNRNP35, SNRPB, SNRPD1, SNRPE, SNRPF, SNRPG, SNTA1, SNTB1, SNW1, SNX10, SNX20, SNX29, SNX5, SNX6, SNX9, SOCS1, SOCS2, SOCS3, SOD1, SOD2, SON, SORBS3, SORL1, SOS1, SOS2, SP1, SP100, SP3, SPATA13, SPATS2L, SPCS2, SPCS3, SPG11, SPINT2, SPN, SPOCK2, SPPL2A, SPTAN1, SQLE, SQOR, SQSTM1, SRGN, SRM, SRPK2, SRPRB, SRRM2, SRRT, SRSF2, SRSF3, SRSF4, SRSF5, SRXN1, SSB, SSBP1, SSBP3, SSBP4, SSH1, SSR2, SSR3, SSR4, ST3GAL1, ST6GALNAC4, ST8SIA1, ST8SIA4, STAG1, STAM, STAMBPL1, STARD3, STARD7, STAT1, STAT3, STAT5B, STIMATE, STING1, STIP1, STK10, STK17A, STK17B, STK24, STK38, STK4, STMN1, STMN3, STOM, STRAP, STT3B, STX11, STX5, SUB1, SUMO1, SUMO2, SUN1, SUN2, SUPT3H, SUPT4H1, SURF4, SUSD3, SUSD6, SYF2, SYNCRIP, SYNE1, SYNE2, SYNE3, SYNGR2, SYNRG, SYT11, SYTL2, SYTL3, TAB2, TACC1, TACC3, TADA3, TAF1D, TAGAP, TAGLN2, TALDO1, TANK, TAOK1, TAP1, TAPBP, TARS1, TASOR, TASOR2, TBC1D10C, TBC1D15, TBC1D2B, TBC1D4, TBC1D8, TBCA, TBCD, TBL1XR1, TBXAS1, TC2N, TCAF2, TCEAL4, TCF7, TCP1, TDG, TECR, TENT5C, TERF2IP, TESC, TESPA1, TFDP1, TFPT, TFRC, TGFB1, TGFBR1, TGFBR2, TGIF1, TGIF2, TGOLN2, THADA, THEM4, THEMIS, TIAM1, TIFA, TIGIT, TIMM10, TIMM17A, TIMM23, TIMM8B, TIMP1, TIPARP, TLE3, TLE5, TLK1, TLN1, TM9SF2, TM9SF3, TMBIM1, TMBIM6, TMC6, TMC8, TMCO1, TMED8, TMED9, TMEM109, TMEM123, TMEM131, TMEM140, TMEM179B, TMEM200A, TMEM204, TMEM208, TMEM219, TMEM245, TMEM258, TMEM273, TMEM50A, TMEM59, TMEM70, TMSB10, TMSB4X, TNF, TNFAIP3, TNFAIP8, TNFRSF14, TNFRSF18, TNFRSF1B, TNFRSF25, TNFRSF4, TNFRSF9, TNFSF10, TNFSF12, TNFSF13B, TNFSF14, TNFSF8, TNIK, TNIP1, TNIP2, TNIP3, TNKS2, TNPO1, TNRC6B, TOMM22, TOMM40, TOMM5, TOMM7, TOP2B, TOX, TOX2, TOX4, TP53INP1, TPD52L2, TPI1, TPM3, TPM4, TPP1, TPR, TPST2, TPT1, TRABD, TRADD, TRAF3, TRAF3IP3, TRAF4, TRAF5, TRAK2, TRANK1, TRAPPC10, TRAPPC4, TRAT1, TRERF1, TRIB1, TRIB2, TRIM16, TRIM22, TRIM25, TRIM28, TRIM33, TRIM59, TRIM8, TRIP12, TRPC4AP, TRPS1, TRPV2, TRRAP, TSC22D3, TSEN15, TSEN54, TSHZ2, TSPAN17, TSPAN5, TSPO, TSPYL2, TSR1, TTC17, TTC39C, TTC7A, TUBA1A, TUBA1B, TUBA1C, TUBA4A, TUBB, TUBB2A, TUBB4B, TULP4, TUT4, TWF2, TWIST1, TXN, TXNDC17, TXNIP, TXNL4A, TXNRD1, TYMP, U2AF1L4, U2AF2, UBA52, UBALD2, UBASH3A, UBB, UBC, UBE2A, UBE2B, UBE2D3, UBE2E3, UBE2K, UBE2L6, UBE2M, UBE2N, UBE2R2, UBE2S, UBE2V1, UBE2W, UBL5, UBQLN1, UBR2, UBR5, UBXN11, UCP2, UFM1, UGCG, UGP2, UHMK1, UNC119, UPF1, UPP1, UQCR10, UQCRC1, UQCRQ, USP11, USP12, USP14, USP15, USP3, USP36, USP47, USP48, USP7, USP9X, UTRN, UXS1, VAMP5, VAPA, VARS1, VASH1, VASP, VCF1, VCP, VDAC1, VDR, VEGFB, VIM, VOPP1, VPS13C, VPS25, VPS35, VSIR, WARS1, WAS, WBP1, WDR1, WDR43, WDR44, WDR54, WDR77, WDR83OS, WDTC1, WHAMM, WHRN, WIPF1, WNK1, WSB1, WSB2, XAF1, XBP1, XIAP, XPO1, XRN1, YARS1, YBX1, YIF1A, YIPF3, YIPF5, YLPM1, YPEL2, YPEL3, YPEL5, YTHDC1, YWHAB, YWHAE, YWHAH, YWHAQ, YWHAZ, YY1, ZAP70, ZBED2, ZBTB1, ZBTB24, ZBTB38, ZC2HC1A, ZC3H12D, ZC3H7A, ZC3HAV1, ZDHHC18, ZDHHC20, ZEB2, ZFAND5, ZFP36, ZFP36L1, ZFP36L2, ZFYVE28, ZNF101, ZNF148, ZNF160, ZNF217, ZNF267, ZNF281, ZNF282, ZNF292, ZNF428, ZNF460, ZNF524, ZNF581, ZNF593, ZNF706, ZNRF1, ZNRF2, ZYX
Column: pnas.2517883123.sd01.xlsx-SI_Dataset1-gene

Paper: PMC13462840
